Paper: PMC6580453
Source: Rummagene, which extracts columns of genes from supplementary tables. Genes are given as human symbols even where the study used another organism, and not in the table's order.

Column: 12885_2019_Article_5803.nxml--Gene_symbol
Caption: all proteins together with their identification parameters are provided in Additional file 5: Table S**2**  List of ECM remodeling proteins identified in PSC secretomeFN1COL1A2COL1A1COL3A1COL6A1FBN1COL6A3MMP2COL12A1LAMC1HSPG2COL4A2MMP1COL5A2TIMP1COL5A1DCNCOL6A2TIMP2LAMB1COL4A1NID1COL11A1A2MCTSBBMP1ACANCD44ADAM9LCP1COL16A1COL8A1CTSDMMP3FBN2COL14A1LAMB3LAMC2ADAM10CTSL1SPP1ENGLAMA3COL15A1COL18A1COL5A3CTSK
Genes (47): LAMC1 CTSD COL6A1 TIMP2 ADAM10 COL6A3 COL6A2 ACAN FBN2 SPP1 COL4A2 CD44 COL12A1 COL14A1 CTSK LCP1 MMP1 A2M COL1A1 COL5A2 COL16A1 ENG TIMP1 NID1 FBN1 BMP1 LAMA3 COL11A1 CTSL COL1A2 LAMC2 COL4A1 FN1 MMP3 COL5A1 COL8A1 MMP2 LAMB3 COL5A3 CTSB COL18A1 COL15A1 ADAM9 HSPG2 LAMB1 DCN COL3A1
